Paper: PMC12665127
Gene lists read by software from the paper's tables and supplementary files (Rummagene). Names were converted to human gene symbols, whatever the organism studied; row order is not kept.

Column: thnov16p0345.nxml-Table_1-Member
Genes (28): BGLAP BTN1A1 FBN2 FGF1 FGF10 FGF11 FGF12 FGF13 FGF14 FGF16 FGF17 FGF18 FGF2 FGF20 FGF21 FGF22 FGF23 FGF3 FGF4 FGF5 FGF6 FGF7 FGF8 FGF9 GC HYCC1 MID1 NPC1
